Paper: PMC6296511
Gene lists read by software from the paper's tables and supplementary files (Rummagene). Names were converted to human gene symbols, whatever the organism studied; row order is not kept.

Column: pone.0208042.s004.docx-0-Gene_Name
Caption: (**S3 Table**)  Protein—Heart failure associations with interactions by CKD status.(DOCX)  Click here for additional data file
Genes (42): SPON1, PLA2G2A, EDA, RPSA, DNAJB1, PAPPA, BIRC7, PPBP, INHBA, FLT4, NCR3, THBS2, SBDS, PDPK1, FSTL3, CTSH, JAG1, HSD17B1, GPC5, PRKCA, CD86, DLL1, VCAM1, COL18A1, TNC, CHL1, PEBP1, NAGK, CD109, NOTCH1, PROC, SEMA3E, MMP12, IGFBP7, UNC5C, SELP, KLK7, NLGN4X, UBE2I, STK16, HAMP, MICA
